Paper: PMC11292917 (part 3 of 3)
Source: Rummagene, which extracts columns of genes from supplementary tables. Genes are given as human symbols even where the study used another organism, and not in the table's order.

Column: 10020_2024_880_MOESM6_ESM.xlsx-Supplementary_material_5-GC
Genes (1393): AAMP AANAT AATF ABCA4 ABCE1 ABCG2 ABHD2 ABT1 ABTB3 ACACB ACAD11 ACADSB ACOT8 ACSL3 ACSL4 ACSS3 ACTG1 ACTN4 ADAM30 ADCK2 ADCY2 ADCYAP1 ADGRF4 ADGRG3 ADH6 ADORA2A ADRB3 AFP AGRP AGTR2 AHNAK2 AHR AIMP1 AIP AIRE AKAP13 AKR1C1 AKR1C2 AKR1C3 AKR1C4 AKR1D1 AKR7A2 ALDH18A1 ALDH1B1 ALDH3A1 ALG11 ALOX15B ALOX5AP AMACR AMIGO2 ANGPT4 ANGPTL1 ANKFY1 ANKRD1 ANKRD36B ANKRD52 ANPEP AP1B1 AP3M1 APBB1 APMAP APOD APOL3 APOL6 APPL2 AQP1 AQP2 AQP3 AQP4 ARC ARHGAP26 ARHGAP32 ARHGAP35 ARHGAP45 ARHGEF2 ARID1A ARID3B ARID4B ARID5B ARL5B ARL8A ARRDC1 ARVCF ASH2L ASIC5 ASIP ASXL3 ATAD3B ATAD5 ATF1 ATF3 ATM ATP13A4 ATP1A1 ATP1A3 ATP1A4 ATP2B3 ATP5F1A ATP5F1B ATP5F1D ATP5F1E ATP5MF ATP5PD ATXN7 AUP1 AVEN AVPR1A AVPR1B AZGP1 AZIN2 B3GNT5 BAD BAG1 BAK1 BAP1 BARD1 BBC3 BBS7 BCAM BCHE BCKDK BCL2A1 BCL2L11 BCL9 BCOR BCORL1 BHLHE40 BID BIRC2 BIRC3 BLVRB BMAL1 BMP5 BMP8B BNIP3 BSN BTBD6 BTG1 BTK BUD23 BUD31 C17orf75 C1GALT1C1 C1orf116 C5 C8orf44-SGK3 CABLES1 CACNG2 CADM1 CALD1 CALM1 CALML5 CALR CALU CAMK2G CAPN2 CARD16 CASP10 CASP6 CASP7 CASP8AP2 CASZ1 CAVIN2 CBR1 CBX2 CCDC102B CCDC59 CCDC62 CCDC85A CCK CCL1 CCL13 CCL14 CCL15 CCL16 CCL17 CCL19 CCL21 CCL22 CCL23 CCL24 CCL25 CCL26 CCL27 CCL28 CCL3L1 CCL4L1 CCL4L2 CCL7 CCL8 CCNA1 CCND2 CCND3 CCNE1 CCNT1 CCR4 CD14 CD19 CD2 CD247 CD274 CD28 CD3G CD4 CD58 CD69 CD70 CD74 CD80 CD86 CDC37 CDC42EP3 CDCA7L CDH17 CDIPT CDK2 CDK7 CDKN2C CDS2 CDY1 CEACAM8 CEBPD CENPV CEP295 CEP350 CEP72 CER1 CFAP263 CFD CFL1 CFLAR CHCHD3 CHD6 CHERP CHID1 CIART CIC CLCN2 CLEC7A CLOCK CLPTM1L CMSS1 CNBP CNIH4 CNKSR1 CNOT1 CNOT8 COL7A1 COLGALT2 COPS5 COPS6 COX5B CPD CPEB4 CPOX CPS1 CR1 CREB3 CREB3L4 CREG1 CRHBP CRY1 CRY2 CRYL1 CSMD2 CSN2 CSNK2A2 CSRP2 CST3 CTLA4 CTNNAL1 CUL1 CUX1 CXCL1 CXCL11 CXCL13 CXCL14 CXCL16 CXCL2 CXCL3 CXCL5 CXCL6 CXCL9 CYB5B CYB5R1 CYB5R2 CYB5R3 CYB5R4 CYB5R5 CYFIP1 CYP2A6 CYP2B6 CYP2C8 CYP2E1 CYP3A5 CYP4A11 CYP7B1 CYSLTR1 DAP DAP3 DAXX DBP DBT DCAF12L2 DCAF6 DCLK1 DCPH1 DCTN2 DCUN1D4 DDOST DDX19B DDX51 DEFB4A DERL1 DERL2 DEXI DGKH DGKQ DHRS2 DHX40 DIABLO DLAT DLGAP5 DLST DLX3 DMAP1 DNAAF1 DNAH11 DNAH12 DNAH2 DNAH7 DNAJB1 DNAJC14 DNAJC15 DNAJC7 DNASE1 DNER DNM2 DPY30 DRP2 DSG4 DSN1 DSP DUSP1 DUSP13B DYDC1 ECD EDN2 EEF1A1 EEF1G EGR1 EGR3 EID2B EIF2S2 EIF3A EIF4EBP1 ELAVL1 ELAVL2 ELK1 ELOA2 ELOVL5 ELP1 ENC1 ENO2 ENPEP EPB41L4B EPHA3 EPHX1 EPX ERAS ERCC6L ERRFI1 ESD ESF1 ESRRB ETFA ETNK2 EXD3 EXOC6 FABP12 FAM149A FARSB FASLG FASTKD4 FBRS FBRSL1 FBXO32 FBXW7 FCER2 FCGR1A FCGR2A FCGR3A FCGR3B FCMR FDFT1 FDX1 FDXR FECH FER1L5 FER1L6 FGD1 FGD3 FGD5 FGF21 FGFBP1 FHIP2B FKBPL FLCN FLG FLII FLOT2 FNBP1 FOSB FOSL2 FOXA2 FOXJ3 FOXM1 FOXP2 FOXP3 FXR2 FYN G3BP2 G6PC1 GADD45A GADD45B GADD45GIP1 GAP43 GAR1 GAS2L3 GATAD2A GATB GATC GCA GCC2 GCH1 GFPT2 GGH GGNBP2 GHRHR GIP GK GK2 GKN1 GKN2 GLCCI1 GLUD1 GLUL GMEB1 GMEB2 GMPPA GNAI2 GNAO1 GNB1 GNB2 GNG2 GOT1 GPAT3 GPATCH11 GPBAR1 GPD1 GPHRB GPKOW GPR153 GPR158 GPR50 GPR65 GPR83 GPX3 GRB2 GRIA1 GRIN2A GRIN2B GRIN2C GRIN3A GRINA GRIP1 GRM5 GRP GRPEL2 GSE1 GSK3A GSTA1 GTF2A1 GTF2A2 GTF2B GTF2E1 GTF2F1 GTF2F2 GTF2H1 GTF2H2 GTF2H3 GTF3A GTF3C5 GUCY2D GYS1 GZMA GZMB H1-0 H2AC14 H2BC11 H4C1 H4C16 H6PD HADHA HADHB HAND2 HAS1 HAS2 HAS3 HBG1 HCRT HCRTR1 HCRTR2 HDAC1 HDAC6 HECTD3 HELLS HERC6 HEXIM1 HFE HFM1 HIGD1A HIVEP1 HLA-DQA1 HLA-DQB1 HLTF HM13 HMOX2 HNF4A HNRNPD HNRNPU HNRNPUL1 HOMER3 HORMAD1 HP HPN HPR HSD11B1L HSD17B3 HSDL2 HSF1 HSPA12B HSPA8 HSPB1 HUS1 HYAL2 ICAM3 IDH3B IDI1 IDO1 IFI16 IFI35 IFIT2 IGSF5 IKZF2 IL10RA IL10RB IL12RB1 IL13 IL16 IL17RD IL19 IL20 IL22 IL23A IL24 IL26 IL27 IL2RB IL2RG IL33R IL3RA IL4R IL7R IL9R IMP3 INTS13 INTS3 IPO13 IPO7 IPO9 IRF2BP1 IRF2BP2 IRF8 IRS2 ITCH ITGA2 ITGA3 ITGA8 ITGAL ITGB3BP ITPKB ITPR3 ITSN2 IVL JCAD JMJD1C JUNB JUND KARS1 KAT2A KCNJ4 KCNJ5 KCNK2 KCNMB2 KDM1A KEAP1 KHDRBS1 KIF16B KLF15 KLF9 KLHL3 KLK10 KLK6 KLRC1 KLRD1 KPNA1 KPNA2 KRIT1 KRR1 KRT10 KRT14 KRT16 KRT17 KRT19 KRT5 KRT7 KRTAP26-1 KTN1 LAMB1 LAMC1 LANCL1 LCAT LCK LGALS1 LGALS3BP LGALS4 LIG1 LIG3 LIN7C LINS1 LMNB1 LMO3 LMOD1 LMOD2 LOC102724159 LORICRIN LPCAT1 LPIN1 LPO LRR1 LRRC10 LRRC37A3 LRRC41 LRRC70 LRRC8A LSS LTB4R LTB4R2 LTC4S LTV1 LY96 LZTR1 MACROH2A2 MAF MAFB MAIP1 MAML1 MANBAL MAOA MAP1B MAP2K3 MAP2K4 MAP2K6 MAP2K7 MAP3K4 MAP3K7 MAP4K2 MAP7D3 MAPK11 MAPK12 MAPK13 MAPK15 MAPK7 MAPK9 MBOAT7 MC5R MCF2L MCL1 MCM3AP MCRIP1 MCRS1 MDFIC MDFIC2 MDN1 MED1 MED13 MED14 MED16 MED17 MED24 MED8 MGMT MIB1 MKI67 MLEC MLH1 MORC4 MPHOSPH10 MPHOSPH9 MRAP MRAP2 MRPL10 MRPL12 MRPL23 MRPL37 MRPL41 MRPS14 MRPS2 MRPS24 MRPS25 MRPS27 MRPS35 MRPS7 MRPS9 MRRF MSBP1 MT-CYB MT1A MT1B MT1E MT1F MT1G MT1H MT1HL1 MT1M MT1X MT2A MT3 MTCL1 MTG1 MUC16 MUC2 MUC4 MUC5AC MXRA5 MYEF2 MYLK3 MYO1D MYO6 MYOC NACC1 NAP1L3 NARS2 NAV3 NBEA NBN NBPF15 NCAPD3 NCLN NCOR1 NDC1 NDRG1 NDUFA9 NDUFS1 NDUFS2 NDUFS6 NDUFV2 NEDD4 NEDD4L NEFM NEK4 NEK6 NELFB NELFE NEURL3 NF2 NFIA NFIL3 NFKB2 NFKBIE NFYB NGDN NHERF1 NHERF2 NKX2-1 NNT NOB1 NOD2 NOL6 NOL7 NOMO3 NONO NOSIP NOTCH4 NPM1 NR0B1 NR0B2 NR1H3 NR1I2 NR2C2 NR2F1 NRIP1 NRROS NSA2 NSDHL NTPCR NTS NUBP2 NUCLEOLIN NUP107 NUP133 NUP153 NUP155 NUP160 NUP188 NUP205 NUP210 NUP214 NUP35 NUP42 NUP54 NUP58 NUP62 NUP93 NYAP2 OCLN ODC1 ODR4 ONECUT1 OPTN OR2T1 OR2T35 OR52P1 OR56B4 ORM1 ORM2 OSBP OTC OTOP1 OTUD4 OXTR PAGR1 PARD6G PARP4 PAXIP1 PBRM1 PC PCK1 PCSK1 PCSK2 PCYOX1 PDCD6 PDCD7 PDE3B PDE4A PDE6A PDE8B PDGFA PDHB PDHX PDIA6 PDK2 PDK4 PDPK1 PDX1 PELP1 PENK PF4V1 PFDN1 PFDN6 PFKFB1 PFKFB3 PGRMC2 PHACTR3 PHB1 PHF12 PHF5A PHF6 PHGDH PI4KB PIAS1 PIAS2 PIAS3 PIK3CA PIK3R1 PIKFYVE PIP PIRT PITPNM3 PLA2G1B PLA2G4A PLCB1 PLCD1 PLEK PLEKHH1 PLIN2 PLK2 PLTP PLVAP PMAIP1 PML PMP2 PNMT PNRC2 POLE POLR1E POLR2A POLR2B POLR2C POLR2D POLR2E POLR2F POLR2G POLR2H POLR2I POLR2J POLR2K POLR2L POLR2M POM121C POR POT1 POTEJ POU2F2 POU5F1 PPFIA3 PPID PPIG PPM1F PPP1CA PPP1R14C PPP1R9A PPP2CA PPP2R2A PPP2R2B PPP2R3C PPP4R4 PPP5C PRDX1 PRDX2 PRDX3 PRDX5 PRELP PRG2 PRH1 PRIM2 PRKAA2 PRKACA PRKACB PRKACG PRKAR2B PRKCD PRKCG PRKD3 PRMT5 PRP4K PRRC2B PRRG4 PSMC3IP PTER PTGES PTGES3 PTK2 PTMS PTPN22 PTPN3 PTPRN2 PVR PXN PYCR2 QRSL1 RAB11A RAB11FIP5 RAB13 RAB15 RAB19 RAB1B RAB21 RAB3B RAB4A RABL3 RACK1 RAD51AP2 RAF1 RAI1 RAN RANBP9 RAP1B RAPGEF3 RARA RARB RARS1 RASA2 RASAL2 RASD1 RAVER1 RBM11 RBM14 RBM22 RBM34 RBM4 RCAN1 RCC2 RCOR1 RCOR3 REL RESP18 REST REV3L RFC1 RFX1 RGPD1 RGPD2 RHEB RHOB RHOC RHOT2 RIPPLY3 RLN1 RLN2 RNASE1 RNF123 RNF2 ROBO1 ROBO4 ROCK1 ROCK2 RORC RPL36AL RPL37 RPN1 RPN2 RPRD1B RPS19BP1 RRP7A RRP8 RSF1 RTN4 RTP1 RTP2 RWDD3 RXFP1 RXFP2 S100A10 S100P SAA2 SAA4 SAT1 SATB1 SBSN SCAF1 SCD SCFD2 SCG5 SCN5A SCNN1A SCNN1B SCNN1G SDF2L1 SEC11A SEC14L1 SEC23IP SEC31B SELENOP SENP3 SEPTIN12 SERPINA6 SERPINB1 SERPINB9 SERTAD2 SET SFN SFTPA1 SFTPA2 SFTPB SFTPC SFTPD SGK1 SGK2 SGK3 SGPL1 SIGLEC1 SIK3 SIN3A SIN3B SINHCAF SKA2 SKP2 SLC15A1 SLC19A2 SLC1A3 SLC22A1 SLC22A16 SLC22A2 SLC22A5 SLC25A34 SLC25A4 SLC2A5 SLC38A1 SLC38A2 SLC3A2 SLC44A1 SLC44A2 SLC5A6 SLC6A2 SLC6A3 SLC6A6 SLC9A1 SLCO1B1 SLFN11 SLIRP SLU7 SMARCA1 SMARCA5 SMARCAD1 SMARCB1 SMARCC1 SMARCC2 SMARCD2 SMARCD3 SMARCE1 SMCR8 SMG1 SNAI2 SNRNP27 SNTB2 SNW1 SOCS1 SORBS3 SP3 SPATA31A1 SPCS3 SPI1 SPIB SPINK13 SPRY1 SRA1 SRD5A2 SRF SRGN SRP68 SRSF1 SRSF3 SRSF5 SRSF9 SS18 SS18L1 SSBP1 SSTR2 SSTR5 ST13 ST3GAL2 ST6GALNAC4 STAG2 STAT4 STAT5B STAT6 STC1 STIP1 STK11 STK31 STOM STRBP STUB1 STX10 SUFU SUGP1 SULT1A1 SULT1E1 SULT2A1 SUMO1 SUMO2 SUPT7L SURF4 SYP SYPL1 SYVN1 TAB2 TADA2A TAF1 TAF10 TAF11 TAF12 TAF13 TAF15 TAF1A TAF1B TAF1C TAF1L TAF2 TAF4 TAF5 TAF5L TAF6L TAF7 TAF7L TAF9 TAF9B TANC2 TARBP1 TAT TBC1D25 TBC1D32 TBL1XR1 TBL2 TBL3 TBP TBPL1 TBX19 TBX21 TBXT TCAF2 TCF20 TCF3 TCF7L2 TDO2 TEAD1 TEAD4 TEFM TFE3 TFF1 TGFB1I1 TH THAP2 THOP1 THRAP3 THRB TIGD5 TIGIT TINAGL1 TJP1 TKT TLE3 TLR7 TM9SF3 TMED9 TMEM156 TMEM200A TMEM214 TMSB4X TMT1A TMTC3 TNFAIP6 TNFRSF10B TNFRSF10C TNFRSF13C TNFRSF17 TNFRSF18 TNFRSF25 TNFRSF4 TNFSF13 TNFSF14 TNFSF18 TNFSF8 TNFSF9 TNS4 TOP1 TOP2B TOR1AIP2 TP73 TPH1 TPH2 TPK1 TPMT TPT1 TRA2A TRAF3 TRAF7 TRAP1 TRDN TRHR TRIM22 TRIM28 TRIM3 TRIM49 TRIM63 TRIM64C TRIP6 TRPC4AP TRRAP TSC22D3 TSG101 TSLP TTBK2 TTC28 TTF2 TTLL5 TTLL9 TUBA1C TUBB TUBB4B TUFM TXN TXN2 TXNDC5 TXNIP TXNRD1 TXNRD2 UBA52 UBC UBE2L3 UBE2N UBE3A UBP1 UBR1 UBR4 UCN UCN2 UCN3 UCP1 UCP3 UGT2B7 UNC13D UNC5C UPF1 UQCRH UQCRQ URB1 URB2 USH1G USP19 USP24 USP39 USP47 USP48 USP6 USP8 USP9X UTP6 UTY VAT1 VDAC1 VHL VIPR1 VIRMA VPS13A WASF1 WBP4 WDFY3 WDR17 WDR64 WDR75 WDR86 WEE1 WNK1 WNK4 XCL1 XPC XPNPEP3 YAP1 YEATS2 YME1L1 YWHAB YWHAG YWHAH YWHAQ YWHAZ YY2 ZAP70 ZBED3 ZBTB16 ZBTB33 ZDBF2 ZFAND4 ZFP36 ZFP36L1 ZFP36L2 ZFP82 ZIC2 ZKSCAN4 ZMYM2 ZNF142 ZNF143 ZNF219 ZNF227 ZNF251 ZNF281 ZNF318 ZNF366 ZNF442 ZNF444 ZNF512 ZNF516 ZNF536 ZNF568 ZNF665 ZNF687 ZNF704 ZNF764 ZNF823 ZNFX1 ZNRF3

Column: 10020_2024_880_MOESM6_ESM.xlsx-Supplementary_material_5-6bk_FHN
Genes (16): ADAM10 CA12 CA2 CHRM2 CTSL FKBP1A HDAC4 NTRK3 P2RY12 PDE3A PKN2 PLG S1PR2 SPHK1 STING1 TFPI

Column: 10020_2024_880_MOESM6_ESM.xlsx-Supplementary_material_5-6bk_GC
Genes (29): ACHE ADA ADRA2A ADRB1 APLNR AXL CDK5R1 CXCR1 EPHA4 FPR1 FPR2 GCK GRIN2D HDAC10 HDAC11 HDAC5 HPGD IMPDH2 KLK7 MC1R MC3R PDE4B PDE7A PIK3CD PLK1 SERPINB2 SIRT2 TRIM24 USP7

Column: 10020_2024_880_MOESM6_ESM.xlsx-Supplementary_material_5-FHN_GC
Genes (860): AAAS AASS ABCA1 ABCB1 ABCB11 ABCC2 ABCC3 ABCC6 ABCD1 ABCG1 ACADVL ACE ACE2 ACKR3 ACP1 ACP5 ACSL1 ACVR1 ADAMTS6 ADAMTSL1 ADCY10 ADD1 ADH1B ADIPOQ ADM ADPRH ADRA1B ADRB2 AGK AGT AGTR1 AKT1 AKT2 ALB ALK ALOX12 ALOX15 ALOX5 ALPL ALPP ALX1 AMH AMPD1 ANGPT1 ANGPT2 ANGPTL4 ANKRD17 ANXA1 ANXA2 ANXA5 ANXA6 AP3B1 APOA1 APOA4 APOB APOE APP APTX AR AREG ARID1B ARID2 ARMC5 ARNT ARRB1 ARRB2 ASS1 ATF2 ATF4 ATG14 ATP2B1 ATRX AVP AVPR2 BABAM2 BAX BCL2 BCL2L1 BDKRB2 BDNF BGLAP BGN BMP1 BMP10 BMP15 BMP2 BMP3 BMP4 BMP6 BMP7 BRAF BRCA1 BRD4 BSG BSND C3 CACNA1C CACNA1D CACNA1H CALB1 CALCA CALCR CAMP CANX CARM1 CASP1 CASP2 CASP3 CASP8 CASP9 CAT CAV1 CBL CBS CCDC47 CCL11 CCL18 CCL2 CCL20 CCL3 CCL4 CCL5 CCN2 CCNA2 CCND1 CCNG1 CCR1 CCR3 CCR5 CCR7 CD163 CD34 CD36 CD38 CD40 CD40LG CD44 CD79A CD83 CDH1 CDH23 CDK1 CDK4 CDK5RAP2 CDK6 CDK9 CDKN1A CDKN1B CDKN1C CDKN2A CDKN2B CDKN3 CEBPA CEBPB CETP CFTR CGA CGB5 CHAT CHD2 CHD7 CHGA CLCNKB CLDN5 CLTA CLU CNR2 CNTF CNTNAP2 COL1A1 COL2A1 COMP COMT COQ8A COX5A CP CPAP CPVL CRAT CREB1 CREBBP CRH CRHR1 CRHR2 CRP CS CSF1 CSF1R CSF2 CSF2RB CSF3 CSF3R CSN1S1 CSPP1 CTNNB1 CTNND2 CTSB CX3CL1 CXADR CXCL10 CXCL12 CXCL8 CXCR3 CXCR4 CYB5A CYBA CYCS CYP11A1 CYP11B1 CYP11B2 CYP17A1 CYP19A1 CYP1A1 CYP1A2 CYP1B1 CYP21A2 CYP24A1 CYP27A1 CYP2C19 CYP2C9 CYP2D6 CYP3A7 CYP51A1 CYP7A1 DBH DCD DCN DDHD1 DDIT4 DGKB DHCR7 DHFR DIO2 DKK1 DLK1 DLX5 DMD DNAH8 DNAJB11 DNMT1 DNMT3A DNMT3B DPF2 DSPP DUSP19 DYNC2H1 E2F1 EDN1 EDNRA EDNRB EFNA5 EGF EGFR EGR2 EHBP1L1 EHMT1 EHMT2 EIF2S1 ELANE ELN EP300 EPO EPOR ERBB2 ERN1 ESR1 ESR2 ESRRA ETS1 ETS2 ETV6 F8 FABP4 FAF2 FAS FAT4 FBF1 FDPS FGD4 FGF1 FGF2 FGF23 FGF7 FGFR1 FGFR2 FGFR3 FGG FGR FKBP4 FKBP5 FLT3 FLT4 FMR1 FN1 FOS FOSL1 FOXA1 FOXO1 FOXO3 FRS2 FSHR FST G6PD GAL GALNT3 GAPDH GAST GATA3 GC GDI1 GDNF GFAP GFPT1 GFRA1 GGT1 GH1 GHR GHRH GHRL GINS1 GJA1 GLI3 GLS GNAI1 GNAS GNRH1 GNRHR GOLGA6L2 GPER1 GPT GRIN1 GSK3B GSR GSTM1 GSTP1 GSTT1 GTF2E2 H3-4 HBB HBEGF HDAC2 HDAC3 HDAC9 HES1 HESX1 HGF HLA-A HLA-B HLA-DRB1 HMGB1 HMGCR HMOX1 HNF1A HOXB1 HPX HRAS HRH1 HSD11B1 HSD11B2 HSD17B1 HSD17B4 HSD3B1 HSD3B2 HSP90AB1 HSP90B1 HSPA1A HSPA1B HSPA4 HSPA5 HSPA9 HSPD1 HSPG2 HTR1A HTR2A HTR3A HTT HYOU1 IAPP IBSP ICAM1 ID1 IFIT1 IFNA1 IFNA2 IFNAR2 IFNB1 IFNG IFNGR2 IGF1 IGF1R IGF2 IGFBP1 IGFBP2 IGFBP3 IGFBP4 IGFBP5 IGFBP6 IGSF3 IKBKB IKBKG IKZF1 IL10 IL11 IL12A IL12B IL15 IL17A IL17RC IL18 IL18R1 IL1A IL1B IL1R1 IL1R2 IL1RAPL1 IL1RAPL2 IL1RN IL21 IL2RA IL3 IL33 IL4 IL5 IL5RA IL6 IL6R IL6ST IL7 IL9 INS INSR IRAK3 IRF1 IRF2 IRF3 IRS1 ITGA1 ITGA5 ITGAM ITGB1 ITGB2 ITGB3 ITLN1 ITPA JAGN1 JAK2 JAK3 JUN KAT2B KAT5 KCNJ1 KCNJ11 KCNJ2 KCNMA1 KDM2B KDM3B KDM6A KDR KIF7 KITLG KLK3 KMT2A KMT2D KMT5B KNG1 KNL1 KRT18 LBR LCN2 LEP LEPR LHCGR LHX4 LIF LIPC LMNA LOX LPL LRP5 LRPPRC LTA LTA4H LTF LYVE1 LZTS1 MAML3 MAP2 MAP2K1 MAP3K1 MAP3K14 MAPK1 MAPK10 MAPK14 MAPK3 MAPK8 MAPT MARCO MB MBL2 MC2R MC4R MCM3 MCM4 MCM5 MDM2 MECP2 MED15 MED22 MEF2C MEFV MEGF8 MEN1 MEPE MFGE8 MGAM MIF MME MMP1 MMP13 MMP2 MMP3 MMP9 MPDU1 MPO MRAP MRPL28 MSTN MT-CO1 MTG2 MTHFR MTOR MUC1 MYB MYBL2 MYC MYD88 MYF5 MYF6 MYH2 MYO7A MYOD1 MYOG NAB1 NAMPT NCOA1 NCOA2 NCOA3 NCOA6 NCOR2 NEB NEK1 NES NF1 NFATC1 NFATC2 NFIB NFKBIA NFKBIB NGF NGFR NHP2 NIPBL NLRP1 NLRP3 NOS1 NOS2 NOS3 NOTCH1 NPHS1 NPHS2 NPPA NPPB NPPC NPR2 NPR3 NPY NR1D1 NR1H2 NR1H4 NR1I3 NR2F2 NR3C1 NR4A1 NR4A2 NR4A3 NR5A1 NR5A2 NRP1 NTAN1 NTRK1 NTRK2 ORC3 ORC6 OSM OXT P4HA1 PAH PAPPA PARP1 PAX5 PBX1 PCK2 PCSK5 PDCD1 PDCD6IP PDE11A PDE4D PDGFB PDHA1 PDP1 PER1 PER2 PER3 PF4 PGR PHEX PHLDB1 PIGK PIGT PIGU PIK3C3 PIK3CG PLA2G10 PLA2G2A PLA2G6 PLAU PLAUR PLCB4 PLCG1 PLN POMC PON2 POU1F1 POU2F1 PPARA PPARD PPARG PPARGC1A PPARGC1B PPBP PPT1 PRDM5 PREPL PREX1 PRICKLE1 PRIMPOL PRKAR1A PRKCA PRKCB PRKCE PRKCZ PRKDC PRKN PRL PRLR PTEN PTGIR PTGS2 PTH PTH1R PTHLH PTK2B PTPN9 PTX3 PYCR1 RAB10 RAB3A RAB3GAP1 RAB6A RAB8A RAP1A RB1 RBM8A RELA RELB REN RET RETN RGS14 RGS2 RHO RHOA RNASE3 RORA RPS19 RPS26 RPS27A RPS6KA5 RPS6KB1 RUNX1 RUNX2 RXRA RYR1 RYR2 S100A8 S100A9 SAA1 SALL1 SAMD9 SAR1A SATB2 SCAP SCARB1 SCG2 SCGB1A1 SCN4A SCT SDHA SDHB SELE SELL SELP SERPINA1 SERPINA3 SERPINB5 SERPINE1 SERPINF1 SERPINH1 SFRP1 SGCB SHBG SI SIRT1 SLC10A2 SLC12A3 SLC16A1 SLC17A5 SLC26A2 SLC2A3 SLC2A4 SLC37A4 SLC6A4 SLC9A3 SLPI SMAD1 SMAD2 SMAD3 SMAD4 SMAD6 SMARCA2 SMARCA4 SMARCAL1 SMARCD1 SMO SMOC2 SMPD1 SOAT1 SOCS3 SOD1 SOD2 SOST SOX9 SP1 SP7 SPARC SPEN SPP1 SRC SRD5A1 SRY SSR1 SST STAR STAT1 STAT3 STAT5A STS STXBP1 SULT1A3 SYNE2 TACR1 TACR3 TAF6 TBX4 TCF4 TCF7 TERT TF TFAP2A TFRC TG TGFA TGFB1 TGFB2 TGFB3 TGFBR1 TGFBR3 TGIF1 THBD THBS1 THPO THRA TIMP1 TIMP2 TIMP3 TLR2 TLR3 TLR4 TLR9 TMED2 TMEM165 TNC TNF TNFAIP3 TNFRSF10A TNFRSF10D TNFRSF11A TNFRSF11B TNFRSF1A TNFRSF1B TNFRSF9 TNFSF10 TNFSF11 TNFSF12 TNFSF13B TNFSF4 TNXB TP53 TPO TRAF1 TRAF2 TRAPPC11 TRAPPC12 TRH TRIM8 TRIP11 TRIP4 TRPS1 TRPV5 TSC1 TSHR TTN TYMS UBE2I UCP2 UGT1A1 UHRF1 VCAM1 VCP VDR VEGFA VEGFC VIL1 VIM VIP VKORC1 VPS33A VTN VWF WDHD1 WDR19 WNT10B WNT4 XBP1 XDH XIAP XRCC5 YY1 ZHX3 ZMPSTE24

Column: 10020_2024_880_MOESM6_ESM.xlsx-Supplementary_material_5-6bk_FHN_GC
Genes (29): ABCC1 ADORA1 APEX1 CDK5 CHUK CTSD CTSK CYP3A4 DPP4 DRD2 FASN GHSR HDAC7 HDAC8 HIF1A HSP90AA1 IDE IL2 ITGA4 LGALS3 MAP2K2 NFE2L2 NFKB1 NR3C2 PRKAA1 PTGS1 SLC2A1 TGFBR2 XRCC6
